Paper: PMC3433445
Gene lists read by software from the paper's tables and supplementary files (Rummagene). Names were converted to human gene symbols, whatever the organism studied; row order is not kept.

Column: pone.0044600.s005.xlsx-Sheet1-Unnamed_1
Caption: to screen our library containing a collection of randomly selected secreted factors (Fig. 4; **Table S1**)  Mouse secreted factors tested for the ability to enhance glucose tolerance. (XLSX)  Click here for additional data file
Genes (123): GOLM1 AGR3 SIGMAR1 CRP PLAC8 COMMD5 C9 SMPDL3B MRPL14 IL1RAP CXCL12 GGH CXCL9 MDK MBL2 FNDC5 ANKRD27 CES4A SERPINB5 MPZL2 OMG ASGR1 SPARCL1 SCPEP1 EFNA1 CCNDBP1 UBL3 CHGA FOLR2 AGR2 F2 ATP6V0E1 SPOCK3 FUCA2 P3H3 IER3 SCNN1G CSF1 CD164 GPC6 FLCN B9D1 CREB3 WIF1 SFRP1 IYD ENPP2 RDH5 TPSG1 ADIPOQ PDZK1IP1 ERP29 LAT FGF21 PYY IL1RN TMED9 KLK7 BLVRB MTTP TUFT1 SRPX EVI2B PROC MIF SST FKBP11 ARMCX1 WNT10A CHIA ADAM15 UBE2K DHRS7 IL17B PGLYRP1 UCKL1 ORM1 CCL22 APOH SPON2 SORD KLK1 GALNT11 CYP46A1 FAM3D LAD1 MGAT1 CEACAM1 PON1 ERO1A TFF3 DNMT3A THAP4 FBLN1 SLC25A19 TNFRSF21 BGLAP PLA2G12B ANGPTL3 HEXA GCG UBAC2 CELA2A OGN CES3 LECT2 CTSB RNF34 INHBC LIPC UMOD FGL1 TPST1 KNG1 MCAM SPTLC2 TFPI2 PLA2G15 MESD GPX7 CGREF1 DENND5A GREM1

Column: pone.0044600.s006.xlsx-Sheet1-Unnamed_1
Caption: our library containing a collection of randomly selected secreted factors (Fig. 4; Table S1, **S2**)  Human secreted factors tested for the ability to enhance glucose tolerance. (XLSX)  Click here for additional data file
Genes (56): CXCL10 IL17F PDGFB MST1 IL20 GIP FGF19 IL6 REG1A IL10 ANGPTL7 IGFBP2 TAFA2 PSG2 IL18BP IL36B CCL24 IL36A GHRH FGF23 CCL23 TGFB2 FGFR1 C1QTNF2 IGFBP1 CXCL3 GDF2 CXCL17 CCL26 CCL15 IGF2 IFNK HBEGF GH1 CCL2 IL2RB FGFBP2 COPS6 CXCL6 PGF CCL5 GDF15 VIP IGFALS IL24 IL7 IGFBP3 IL9 IL17C FGF5 IL2 PSG3 CKLF SPRY2 SDF4 CCL28
